Paper: PMC6120164
Gene lists read by software from the paper's tables and supplementary files (Rummagene). Names were converted to human gene symbols, whatever the organism studied; row order is not kept.

Column: medscimonit-24-5914.nxml--Unnamed_3
Caption: drugs used for OS (Table 1); (2) The possible kinase targets as shown in **Table 2**  The main potential kinase targets retrieved from the Target Central Resource Database for the treatment of osteosarcoma at the Tclin* and Tchem** development/druggability levelsCDK11BPAK5DYRK1BCSNK2A2PKMYT1PHKA1CDKL3CDK17CDKL1NEK5SRPK3RIOK1PHKG2COQ8BPHKG1PIP4K2CCLK4STK17ACAMK1DCDK14PRPF4BMAST2MKNK2TLK2CLK3DYRK2TK2NEK7PI4KAPRKACBPRKCQ
Genes (19): BCL2 BRAF CD274 CDK4 CTLA4 DHFR EGFR FDPS HDAC1 IGF1R KDR MET MTOR PDCD1 TNFRSF10B TOP1 TOP2A TUBB1 TYMS

Column: medscimonit-24-5914.nxml--Gene
Genes (31): CAMK1D CDK11B CDK14 CDK17 CDKL1 CDKL3 CLK3 CLK4 COQ8B CSNK2A2 DYRK1B DYRK2 MAST2 MKNK2 NEK5 NEK7 PAK5 PHKA1 PHKG1 PHKG2 PI4KA PIP4K2C PKMYT1 PRKACB PRKCQ PRP4K RIOK1 SRPK3 STK17A TK2 TLK2
